Gene lists read by software from the paper's tables and supplementary files (Rummagene). Names were converted to human gene symbols, whatever the organism studied; row order is not kept.

Genes (110): NRCAM, C1QC, C1QTNF7, ADAM15, NTF3, NLRC3, CD36, PIGT, CBFA2T3, MICU1, NLRC4, ITGBL1, GHR, TLR2, SIGLEC1, TWF2, SEMA6D, IL9R, C7, IL2RB, TNF, NCOA6, ITGA8, FREM1, IL4R, CCRL2, TNC, ITGAL, IL6ST, ACKR2, RPS6KA2, ACKR1, XCR1, CDH23, POSTN, TNFSF10, TLR1, C5AR2, C6, LAMA3, CDH8, ZBP1, TLR6, DAPK1, HIVEP3, PCDH15, DLC1, PLEKHH2, LY75, TASOR2, CYSLTR2, SEMA3F, IGDCC4, C4B, SEMA5B, ITGA9, NOD2, C3, TLR4, NPHP4, SEMA3C, CSF1R, IL1RN, TLR8, CDH11, SORT1, BCL2L14, TNFAIP8, C1QTNF1, SULF1, C1S, SEMA6A, TNFRSF11B, PDGFD, LOXL2, NR3C1, IL1R2, KIR2DL3, IL7R, COL5A3, SYK, NLRP1, TGFBR3, CDH13, HIVEP2, SEMA4C, IL17RD, NOD1, TXLNA, TLR10, TXNRD3, SEMA6C, C1R, IL17RA, CNTNAP5, POLR1G, KIAA0319L, NLRX1, SCARB1, DHX58, CR2, NLRC5, IL16, LEPR, PDGFRB, HDAC9, ERAP1, TAL1, C5AR1, CD101
Column: EVA-16-134-s001.xlsx-Tajima_s_D_Pi_FST-Orthologue_name
Caption: under balancing selection along with Tajima's D and π values are presented in Table **S1**  Table S1  Click here for additional data file

Genes (8): C5AR2, TLR1, CYSLTR2, SEMA5B, ACKR1, TLR8, TLR10, SIGLEC1
Column: EVA-16-134.nxml--Unnamed_0
Caption: or synonymous Tajima's D values as potential targets of balancing selection. Six genes TLR8, C5AR**2**  Genes showing diversity pattern indicative of selectionTLR1SIGLEC1TLR10C5AR2SEMA5BTLR8ACKR1CYSLTR2

Paper: PMC9850017
